Paper: PMC10610335
Source: Rummagene, which extracts columns of genes from supplementary tables. Genes are given as human symbols even where the study used another organism, and not in the table's order.

Column: pharmaceuticals-16-01460.nxml--Targets
Genes (5): CD38, CD8A, EGFR, FOLH1, VEGFA
